Source: Rummagene, which extracts columns of genes from supplementary tables. Genes are given as human symbols even where the study used another organism, and not in the table's order.

Genes (6): ACKR2, DIO2, DIO3, MAB21L3, SEMA4D, UBA7
Column: sensors-13-16494.pdf-1-Wavelet_Decomposition; sensors-13-16494.pdf-3-Level

Paper: PMC3892817
